Paper: PMC7147523
Source: Rummagene, which extracts columns of genes from supplementary tables. Genes are given as human symbols even where the study used another organism, and not in the table's order.

Column: fimmu-11-00430.nxml--Marker
Caption: cells that we described (34). Typical microglia markers and their functions are listed in **Table 1**  Microglia markers and their functionCD45CD11bCX3CR1IBA1TMEM119FCRLSCD11cCLEC7ASPP1
Genes (6): AIF1, TMEM119, PTPRC, CLEC7A, CX3CR1, SPP1
